Paper: PMC9213724
Source: Rummagene, which extracts columns of genes from supplementary tables. Genes are given as human symbols even where the study used another organism, and not in the table's order.

Column: Table_2.xlsx-Supplementary_table_2-Gene_name
Caption: were present. We determined the expression of a 153-gene TGF-β response signature (38) ( **Supplementary Table 2**)  The 153-gene TGF-β response signature as defined by Padua et al. (38). The gene names are indicated, as well as their up- or downregulated status in the original signature  Click here for additional data file
Genes (147): ABTB2, ACSBG1, ADCK2, ADRB2, AGTR2, AHI1, ALOX5AP, AMIGO2, ANGEL2, ANGPTL4, ANK1, ARFGAP1, ARHGAP12, ARID5B, ARK2N, ATF7IP, ATL2, AVPI1, BET1L, BHLHE40, BHMT, BMPR2, BRDT, C3orf52, CCDC93, CCN2, CD163, CD1E, CD28, CDK17, CDKN1A, CDKN2AIP, CEBPD, CENPF, CITED2, CKMT2, COL1A1, COL4A1, COL4A2, COL8A2, CUBN, CYBB, CYTH1, DDIT4, DNAJC7, DOP1A, EDN1, ELK3, ETNPPL, ETS2, FAM162A, FAT4, FGB, FHL3, FILIP1L, FLT4, FLVCR2, FNDC3B, FSTL3, FZR1, GADD45B, GRB10, HLX, HMOX1, HNMT, HRH1, ID1, IL11, IL5, IRS1, JAG1, JUN, JUNB, KDM6B, KHDC1, LARP6, LBH, LEMD3, LMCD1, MAP3K4, MAS1, MLXIP, MTMR1, MYBL1, MYC, MYH11, NCOR2, NDST1, NEDD9, NPAS1, NR2F2, OLIG2, PAIP2B, PASK, PDGFA, PDLIM4, PFKFB3, PHLDB1, PKIA, PLK3, PMEPA1, PNPLA4, PPP1R13L, PTH, PVRIG, PXDC1, RAB11FIP4, RAI2, RARA, RASL10A, RBMS1, RGCC, RHOB, RNASE4, SERPINE1, SERTAD2, SGK1, SKIL, SLC16A3, SLC17A3, SMAD7, SMOX, SMTN, SMURF1, SNAI1, SPHK1, SPP1, SPSB1, SSBP3, SYCP1, TBC1D2B, TBL1Y, TBPL1, TFEB, THPO, TNFAIP8, TNFRSF12A, TPM1, TUFT1, UTP14A, VEGFA, YIPF5, ZEB1, ZFP36L1, ZNF318, ZNF395, ZNF44
